Paper: PMC12004708
Gene lists read by software from the paper's tables and supplementary files (Rummagene). Names were converted to human gene symbols, whatever the organism studied; row order is not kept.

Column: mmc6.xlsx-Supp_Table_4-Supplementary_Table_4_Differentially_expressed_kinases_in_CRPC_patients_log2FC_1_adj_P_Val_0_01
Genes (89): ADCK5, AKT1, AKT2, AURKA, AURKB, AXL, BAZ1A, BMP2K, BUB1, BUB1B, CAMK1, CDC7, CDK1, CDK16, CDK2, CDK3, CDK5, CHEK2, CIT, CLK1, CLK2, CLK3, CSK, CSNK1A1, CSNK1D, DDR2, EPHA2, EPHA3, EPHA7, EPHB6, ERN2, FASTK, FGFR2, FYN, GAK, IKBKB, ILK, LIMK1, MAP2K2, MAP3K11, MAP4K4, MAPK10, MAPK12, MARK3, MATK, MELK, MET, MKNK1, MOK, MYLK, NEK2, PBK, PDK4, PDPK1, PIM2, PINK1, PKDCC, PKMYT1, PLK1, PLK4, PNCK, PRKCB, PRKCZ, PRKG2, PTK6, RAF1, RIPK2, RIPK4, ROR2, RPS6KB2, RYK, SBK1, SPEG, SRPK1, SRPK2, STK11, STK26, STK3, STK36, STRADA, STRADB, TLK2, TNK2, TRIB1, TSSK3, TTK, ULK3, VRK1, VRK3

Column: mmc6.xlsx-Supp_Table_4-Unnamed_1
Genes (90): ADCK5, AKT1, AKT2, AURKA, AURKB, AXL, BAZ1A, BMP2K, BUB1, BUB1B, CAMK1, CDC7, CDK1, CDK16, CDK2, CDK3, CDK5, CHEK2, CIT, CLK1, CLK2, CLK3, CSK, CSNK1A1, CSNK1D, DDR2, EPHA2, EPHA3, EPHA7, EPHB6, ERN2, FASTK, FGFR2, FYN, GAK, IKBKB, ILK, LIMK1, MAP2K2, MAP3K11, MAP4K4, MAPK10, MAPK12, MARK3, MATK, MELK, MET, MKNK1, MOK, MYLK, NEK2, PAK6, PBK, PDK4, PDPK1, PIM2, PINK1, PKDCC, PKMYT1, PLK1, PLK4, PNCK, PRKCB, PRKCZ, PRKG2, PTK6, RAF1, RIPK2, RIPK4, ROR2, RPS6KB2, RYK, SBK1, SPEG, SRPK1, SRPK2, STK11, STK26, STK3, STK36, STRADA, STRADB, TLK2, TNK2, TRIB1, TSSK3, TTK, ULK3, VRK1, VRK3

Column: mmc6.xlsx-Supp_Table_5-Supplementary_Table_5_Differentially_expressed_phosphatases_in_CRPC_patients_log2FC_1_adj_P_Val_0_01; mmc6.xlsx-Supp_Table_5-Unnamed_1
Genes (57): ACP1, ANKRD28, BCL2, CASP2, CCDC8, CDC25A, CDC25B, CDC25C, CDKN3, CHCHD3, CHCHD6, CLCN7, DUSP1, DUSP2, DUSP4, DUSP5, DUSP7, EYA1, EYA4, FKBP15, HACD1, HDDC2, HDHD2, ILKAP, IMPA1, IMPA2, KNL1, MTMR3, NUDT10, NUDT14, NUDT3, PDXP, PGP, PLPP2, PNKP, PPA1, PPA2, PPM1G, PPP1R12B, PPP1R14A, PPP1R14B, PPP1R16A, PPP1R35, PPP1R3B, PPP1R3C, PPP2R3B, PPP4C, PPP4R1, PPP5C, PTPMT1, PTPN12, PTPN6, PTPRN2, PTPRT, PTPRU, TIMM50, TNS1

Column: mmc6.xlsx-Supp_Table_7-Supplementary_table_7_Co-occurrence_of_KPPS_with_top_differentially_expressed_genes_in_CRPC_patients; mmc6.xlsx-Supp_Table_8-Supplementary_table_8_Fitness_dependency_analysis_of_KPPS
Genes (11): CDK1, HDDC2, MARK3, MELK, NUDT3, PLK4, PPA2, SPEG, SRPK1, STK3, TTK

Column: mmc6.xlsx-Supp_Table_7-Unnamed_1
Genes (30): ADIRF, COL17A1, FLNC, FOXM1, HDDC2, KRT13, KRT14, KRT15, KRT5, LAMB3, MYBL2, MYH11, MYL9, NUDT3, PIK3R2, PLK1, POLR2F, PPA2, PSMA2, PSMA6, PTTG1, RPL17, RPL30, RPL36A, RPS10, RPS7, RRM2, TOP2A, TUBA1B, UBE2C

Column: mmc6.xlsx-Supp_Table_10-Supplementary_table_10_Differentially_expressed_kinases_in_WCDT-MCRPC_dataset_of_CRPC_patients_log2FC_1_adj_P_Val_0_01; mmc6.xlsx-Supp_Table_10-Unnamed_1
Genes (153): AAK1, ABL2, ACVR2B, AKT1, ATM, ATR, AURKA, AURKB, BAZ1A, BAZ1B, BMP2K, BMPR2, BRAF, BUB1, BUB1B, CAMK1, CAMK2G, CASK, CDC42BPA, CDC42BPG, CDC7, CDK1, CDK12, CDK13, CDK17, CDK19, CDK9, CDKL5, CIT, CLK2, CLK4, CSK, CSNK1G1, CSNK1G2, DAPK3, DDR1, DMPK, DYRK2, EIF2AK2, EPHA2, EPHA6, EPHB4, EPHB6, ERBB2, ERN1, ERN2, FASTK, FES, FGFR1, FGFR2, FGFR3, FLT1, FRK, GSK3B, HIPK1, HIPK2, ILK, KSR2, LATS1, LIMK2, LMTK2, LMTK3, MAK, MAP2K2, MAP2K3, MAP3K10, MAP3K11, MAP3K14, MAP3K2, MAP3K6, MAP3K9, MAP4K3, MAP4K4, MAPK11, MAPK13, MAPK6, MARK3, MASTL, MELK, MET, MINK1, MYLK, NEK2, NEK4, NEK6, NLK, NPR2, NRBP2, PAK2, PAK4, PBK, PDK1, PDK2, PDK3, PDK4, PDPK1, PIM3, PINK1, PKN1, PLK1, PLK4, PNCK, POMK, PRKCB, PRKCI, PRKDC, RIOK1, RIPK2, RIPK4, ROCK1, ROCK2, ROR2, RPS6KA1, RPS6KA4, RPS6KB1, RPS6KB2, SBK1, SCYL1, SCYL2, SGK1, SMG1, SPEG, SRPK1, STK11, STK16, STK26, STK3, STK35, STRADB, TAF1, TAOK1, TBCK, TLK1, TLK2, TNK1, TRIB1, TRIM24, TRIM28, TRIM33, TRIM66, TRIO, TRPM7, TRRAP, TSSK3, TSSK4, TTK, TTN, TYK2, UHMK1, VRK2, WNK1, WNK3, WNK4

Column: mmc6.xlsx-Supp_Table_11-Supplementary_table_11_Differentially_expressed_phosphatases_in_WCDT-MCRPC_dataset_of_CRPC_patients_log2FC_1_adj_P_Val_0_01; mmc6.xlsx-Supp_Table_11-Unnamed_1
Genes (78): APC, ARFGEF3, BCL2, BPNT2, CASP2, CCDC8, CD2BP2, CDC14A, CDC25C, CDKN3, CLCN7, CNST, CTDSP1, DUSP1, DUSP2, DUSP23, DUSP26, DUSP4, DUSP5, DUSP7, EYA1, EYA3, EYA4, GPATCH2, HACD1, INPP1, INPP5A, INPP5K, KNL1, LHPP, MTMR12, NUDT10, NUDT4, PLPP3, PLPP7, PLPPR4, PNKP, PPEF1, PPM1E, PPM1M, PPP1CA, PPP1CC, PPP1R10, PPP1R12B, PPP1R12C, PPP1R14A, PPP1R15A, PPP1R1A, PPP1R1B, PPP1R3C, PPP1R9A, PPP2CB, PPP2R1A, PPP2R1B, PPP2R3A, PPP2R5B, PPP3R2, PPP6R1, PPP6R2, PPP6R3, PTPA, PTPDC1, PTPN12, PTPN3, PTPN4, PTPRB, PTPRJ, PTPRN2, PTPRT, PTPRU, SBF1, SBF2, SSH2, SSH3, SYNJ1, SYNJ2, TNS1, ZFYVE16
